Paper: PMC10693608
Gene lists read by software from the paper's tables and supplementary files (Rummagene). Names were converted to human gene symbols, whatever the organism studied; row order is not kept.

Column: 41467_2023_43758_MOESM6_ESM.xlsx-B_Cell_DEGs-gene
Caption: modulated genes (sDEGs: p < 0.05, log2-fold-change > 0.25) over all CD4 SCs (Fig. **3**)  SuppDataset 3
Genes (376): NACA, EIF4A2, SLFN5, SRRM1, STAT2, ELF1, RPL37, PNRC1, DAD1, RPS11, RPL35, COX7C, MRPS18B, RPL24, DNAJC10, HLA-DQB1, RPL35A, CALR, ATP5PO, DUSP1, RPL27A, HNRNPU, UTRN, GOLGA8B, DYNLL1, ARPC3, STAT1, COX5A, RPL27, CHMP5, CALM1, PSME2, EIF3K, PSMB9, COXFA4, COX4I1, EXOSC8, ISG15, TMEM123, RPL36, KLF6, ZFP36L2, IFI44, BRD2, HSPA8, HLA-DQA1, RPS15A, MT-ATP6, HERC6, RPL7, TCL1A, UBL5, MEF2C, CD1C, RPS5, CYBA, KLF3, IFITM2, NME4, RPL9, NMI, EEF2, CIRBP, ATF4, DTX3L, RPS26, RPL14, HMGN2, RABEP1, TAGLN2, TNRC6B, RPL10A, HERC5, FOS, SMDT1, SP110, SP100, RPL18A, EMP3, VPREB3, LUC7L3, RPL3, OAS3, FCHSD2, ISG20, NOP58, RGS1, RPS21, NFKBIA, SNX3, MT-CO1, AHNAK, EIF6, SMAD3, FTL, PCDH9, HINT1, SSR4, MYL6, DDIT3, MRPS18C, TSC22D3, FAU, RPS27, USP34, AEBP1, STX7, CD79B, SPIB, OAS1, RPL26, RPL30, HLA-DRB1, CCNI, CLIC1, SRSF10, RPLP2, ICAM3, ATP5MC3, LAPTM5, DDX60L, EIF5, SNX29, SERF2, UBALD2, XAF1, FAM13B, BPTF, WWC3, EIF3E, TMSB4X, SAMD9, ARPC1B, CEBPZ, RPL15, ACTG1, ZEB2, PPP3CA, ARRDC3, RPS8, TPT1, RPS12, H3-3B, CALM2, YAF2, CD72, LAP3, CALHM6, FCRL5, FTH1, NIBAN3, BRK1, EEF1A1, ATP5MG, JUND, RALA, SRSF3, ZFC3H1, TRAF4, CCSER1, HNRNPA3, SRSF11, NT5C3A, RPS10, UNC93B1, RNF213, ERH, TUT4, UXT, SLC25A6, RPL10, RPLP1, TSTD1, HELZ2, EGR1, RPL22L1, RPS15, EIF3F, RPS16, RPL23A, TAGAP, LIMD2, HSH2D, RPS27A, IFI16, PTMA, KDM5A, UBE2L6, RBM25, COPS9, DGKD, MRPS26, RPS18, RPL38, SLC25A5, MX2, TRIM22, TSPYL2, MT-ND2, TPR, RAN, MIS18BP1, EIF3D, PRP4K, RACK1, HLA-C, PARP14, LSM10, EIF3L, RPS29, SMCHD1, SLC25A3, JUNB, RPL19, SUB1, SON, TXNIP, SF3B1, PHF11, RPL28, FXYD5, RPL13A, MYCBP2, MX1, CHCHD10, PARP10, BST2, RPL7A, PKN2, BTF3, PGGHG, HLA-DPA1, COTL1, IRF7, RPL18, SH3BGRL3, RPL8, RPL29, RSAD2, RPL21, IFIT3, MS4A1, ARID4B, RPS23, MT-CYB, IFIH1, CD52, SERBP1, PLSCR1, SLU7, RBM3, PTPN6, PLEKHA2, MYC, BIRC3, HBB, TCF25, HLA-DRA, USP15, RPL4, TMED2, PTPRC, SHISA5, CRIP1, CMPK2, COX7A2, GLRX, PPM1K, NFKBID, CD74, UQCR11, RPS25, MZT2B, PIM3, TTN, RPS3A, HLA-DRB5, EEF1B2, SERP1, IFI6, RALGPS2, SRRM2, EIF2AK2, UBE2E1, IFI35, RPL11, ARL14EP, JUN, ZNF92, HLA-B, EXOSC5, RPS7, IFITM1, MDM4, LY6E, RPSA, SMARCA4, TNFSF10, RBM7, EWSR1, PRELID1, RPS9, EPSTI1, RPL13, MT-CO3, IFIT1, NKTR, RPLP0, TRA2B, MT-ND4, RPL22, OAS2, RPL41, DDX17, RPS14, PARP9, GPR183, ARHGDIB, CHD9, TYMP, MT-ND1, TRIR, HLA-A, ARLN, RPL36A, ZRANB2, RPS2, DDX60, SSR2, RPS6, TLE5, SAMD9L, PRRC2C, RPL37A, COMMD6, NSA2, PSMD4, HLA-E, RPS13, ZBP1, AFF3, PHF20L1, RPS20, ATRX, AKAP9, CD69, RPL6, RPS19, CD79A, DRAP1, HLA-DPB1, RPL36AL, TOMM7, MT-CO2, UBA52, RPL34, HLA-F, MACF1, USP18, RPS28, SMG1, LGALS3BP, RPL12, RPL5, FCER2, ADAR, OGA, RPL32, RPS4X, IFI44L, RPS3, MT-ND3, RPL39, EIF1, VPS13C, H3-3A

Column: 41467_2023_43758_MOESM6_ESM.xlsx-CD4_T_Cell_DEGs-gene
Caption: modulated genes (sDEGs: p < 0.05, log2-fold-change > 0.25) over all CD4 SCs (Fig. **3**)  SuppDataset 3
Genes (1123): BDP1, SLFN12L, COPS2, FOS, ICAM2, UTRN, CMTM8, TMEM50A, BCL2, EMC7, SCAND1, YEATS4, STAT6, MORC2, RALA, NUP88, LRRC58, MRPS18B, YDJC, YIPF4, ARHGEF3, MRPL20, TAB2, UBN1, TARS1, PTGIR, UBE2K, DDX10, LSG1, OGFR, DPM1, AURKAIP1, RSRP1, FKBP11, NDUFAF3, PIBF1, PARP10, MRPL16, SNX6, BPTF, B3GNT2, ATF7IP2, TRAPPC4, DDIT3, SMC4, CEMIP2, ODF2L, R3HDM2, IKZF3, ZNF831, TCEA3, MYADM, C12orf57, TOR1AIP1, GTPBP10, SHPRH, CALR, GID8, SAMD3, TOMM7, IFIT2, FTL, MED8, CTU1, GAPDH, DHRS3, ECE1, IDH2, GPATCH4, BUD31, ARID5B, STX16, QKI, BTN3A1, MRPS23, SIRAL2, TRAF3IP3, KPNB1, ACAA1, IDH3A, MAPKAPK3, AASDHPPT, RIF1, NSD1, EZH1, CWF19L2, SDHB, CYP20A1, RAB3GAP1, TRAT1, GAR1, FCF1, BOD1L1, PDCD10, CARD16, MRPS11, EIF5A, RPS3A, LNPEP, CBLL1, SRPRB, RETREG3, B2M, GIMAP1, CZIB, BRD2, GBP2, SRSF2, ATF4, UBALD2, MT-ND1, OGA, RPS3, MDFIC, YJU2, KDM2A, ARID4B, MRPL27, CXorf38, HLA-C, PSMG2, HSP90AA1, ARMH1, SUSD3, RNF126, PFDN2, YAF2, S100A11, GADD45GIP1, GPATCH8, PREPL, CCDC137, EEF1A1, PSMC4, HIRIP3, CCNL1, MAN1A2, USP15, RPL4, HNRNPA2B1, CD164, STAT1, NOL8, RNF181, ANXA5, MT-CO1, CSNK1A1, CLK4, RAN, GGPS1, ZAP70, CDKN2D, BRD1, DGUOK, IFI16, CHD2, SCAF11, RTRAF, YARS1, SHFL, ZFAND6, GTF3A, HMGN2, MPRIP, NOP16, TXNIP, EAPP, TAPBP, ZNF638, NINJ1, RPL21, PNN, ZC3HAV1, TRABD2A, TCF7, TFRC, HSH2D, TAP1, DTX3L, MDM4, PSMB9, FYRD1, MRPL42, SNRPD1, EMC8, SMG7, CDK2AP2, CHD6, STK17B, EMC3, SERINC1, HLA-E, ARRDC2, RNPC3, PSMA5, PSME2, WTAP, GIMAP2, PUF60, LGALS3BP, RPL37, WDR43, NFAT5, SF3A3, CLEC2D, NIN, PGGHG, ZNHIT3, PLAC8, WAC, GOLGA8B, PRR13, LMNA, RTP4, TTN, NAP1L4, DDX21, KLF2, RSAD2, TPT1, RNF8, KIF5B, PPM1K, MESD, TBC1D15, NR1H2, KDM5A, ECH1, EIF2AK2, DDX39A, RPS13, SYNE2, SENP7, PRDX1, MLLT3, SPATS2L, S100A10, MRPL18, RPL6, FDX1, HM13, HNRNPAB, ARPC1B, KLF10, STING1, MRPS18A, MRPL1, LETMD1, C14orf119, LARS1, PPCS, COMMD6, RRP15, RFC1, GART, TTF1, CHD4, SETX, RIPOR2, CHMP4A, RPL26, BTN3A3, IFITM1, ACTR6, CGGBP1, SNRNP70, NME1, ARL6IP5, TRIB2, BIRC3, SAMD9L, SATB1, S1PR4, POLR2E, RNASEH1, NOP58, BTN3A2, DDX5, DDIT4, ZFAND2A, SP100, RBBP4, CCND3, ERH, RPS10, AKIRIN1, HSPD1, SELPLG, ZBP1, MLLT10, ARHGEF1, TNFRSF25, CISD1, GGNBP2, RPS23, RRS1, CAPRIN1, NFATC2IP, WASHC3, LYRM2, MRPS21, SINHCAF, N4BP1, NCF1, PTPN6, IRF9, LAP3, SLX9, ACTG1, IL32, DRAP1, NBPF19, EIF5B, EXOSC8, HES4, CDC42SE1, PAXBP1, HERC6, HNRNPA1, TAF9, CCR7, MKRN1, SLC3A2, SON, DDX60, SETD2, RBM22, YME1L1, SRSF1, LCP1, NLRP1, CCT8, ADRM1, MT-ATP6, OTUB1, FRG1, ZC3H15, KMT2E, ITGB2, DDRGK1, ROCK1, RPS27A, IFIT3, DMAC1, CD48, TRANK1, ATP6V1H, SPOUT1, IFI44, RCC2, SNRPC, VAMP2, CCDC28A, PLCG2, RNF5, ARGLU1, DCAF5, GADD45B, GRSF1, N4BP2, WHAMM, MAP3K1, UBE2I, PPP1R12A, FMNL1, TMX2, NOP10, CENPC, CORO1A, NTMT1, MCM7, ATG12, EIF3L, PHF20L1, ITSN2, MSL3, MYL12A, APOL3, TRADD, SPAG9, CYLD, SH3BP5, BFAR, VPS13C, HNRNPA1L3, LTB, PSMD7, PIM1, RPL10, DGKD, ATRX, HSPA5, RHEB, MRPL19, STAU1, PCED1B, HLA-F, EIF2S1, RBM25, ITPA, IFRD1, GPBP1L1, APOL6, SMG1, AHNAK, PARP12, ANKRD36, GNL2, MED28, TMEM87A, SERPINB1, STMN1, ZCCHC17, TBC1D1, SRSF5, COX19, IFI44L, CFLAR, NCOR1, RPS15A, TUBA4A, PILRB, H2AC6, BRIX1, CIAO2B, RBCK1, PSMD11, PDK1, U2AF1L4, NIP7, ASCC3, TYW3, SAMD9, ZNF292, TCF25, TOR1AIP2, FLNA, CCSER2, RASA3, TNIP2, BUB3, GTPBP8, SNAP29, MAPK1IP1L, SMIM26, RPL5, TAOK3, DNAJB12, PDS5A, HSP90AB1, ABCF1, PLP2, TMEM204, PARP9, FUS, TNRC6B, SRRT, TGS1, LEF1, NDUFV2, BZW1, UBE2L6, CMPK2, RPS4Y1, HAT1, SPN, RPS11, BLTP1, MT-ND4, EIF4A1, RNF213, SIN3A, PHC3, LARP7, FNBP4, CHURC1, LRRC59, DNAJA1, PRRC2C, CDK12, GBP1, NUCLEOLIN, ARHGAP45, OAS2, RAB21, SAP30BP, PSMC6, RIGI, PNO1, ARRDC3, S100A4, INO80, MT-CO2, NIFK, ZNF207, HSPA8, TMEM126B, ZFC3H1, MT1X, EIF3A, SUMO3, EIF6, CEBPZ, ASH1L, ACIN1, TMEM259, TNFRSF14, CNTRL, H2AZ1, ANKRD12, NFKBID, OASL, DDX39B, IFI35, SCAMP2, PHF11, ORMDL3, PRKX, MRPS35, ANKRD36C, TRIM14, RABGGTB, TXK, UPF3A, NDUFA6, PSMB8, RPP38, IARS1, DPF2, SRP19, RBM8A, SLFN5, AKAP13, UBA52, MYC, IFNAR1, PTCD3, ANKRD11, GRWD1, HLA-B, SMC1A, KATNA1, HELZ2, CBR1, RPL27, PHIP, ZNF350, SUB1, SPOP, TINF2, EWSR1, UBAP2L, TMEM11, BRD10, AKAP9, GOLGB1, MTRFR, AHSA1, RPL7, SERBP1, DERL2, CRBN, SOCS2, CMAS, RNF7, MBNL1, GNG8, CDK6, RESF1, HSBP1, ARL14EP, EEF1B2, ARL5B, POLR2K, TRIM38, HAUS2, POLR2H, TYMP, SLC50A1, RBM42, CD59, UBE2F, SRBD1, COA4, EEF2, CREBZF, SELL, RPL9, EIF4A2, RGS16, LUC7L3, PRP4K, PHF6, SF3B4, RPRD1A, HSPA4, RPS16, GOLGA4, TARBP1, IRF7, N4BP2L2, NFKB1, TAF1D, TP53, FLT3LG, TNKS2, RPS27, GOSR1, KLRB1, DUSP2, IFIT5, UBE2H, XRN1, B3GAT3, ARHGDIA, VIM, MT-ND3, RPS6, POLR1F, PBDC1, ING4, SNAPC5, MRPL54, RPL22, PIM3, GLIPR2, RPS2, U2SURP, MRPL13, ZFP36L1, TUBB, MPHOSPH8, MRPL22, MGST3, MFAP1, PNPT1, CRCP, PDCD7, CASP3, RPL37A, PMF1, CDC14A, ITM2C, PPID, CWC25, DGKA, TPI1, CHD7, ADTRP, PARP14, PRPF40A, ZNF106, SCFD1, NOP56, EPB41, DBF4, DDX42, MX1, MT2A, PNISR, ILF3, REXO2, MT-CYB, ARLN, C1GALT1, ELF1, RGS14, G3BP1, PPP4R3B, SMAD4, NEMF, GIMAP6, SFPQ, HNRNPA3, TPR, SRSF3, FAM13A, SAMHD1, CYFIP2, ANAPC13, TMEM222, PFDN1, XAB2, LINS1, SYNE3, HLA-DRA, TAMALIN, IQCB1, GTF2I, VHL, PIN4, DNAJC7, HSP90B1, ICA1L, AUP1, SP110, EIF4B, CEP290, ZC3H6, IL23A, PCGF5, RBM33, UTP6, SDHAF3, DHX58, PPP2R5C, TIPE1, KLRG1, CNOT9, TUT4, ATF7IP, LTA, ZNRD2, C6orf62, ZNF766, RASGRP1, SP140L, TMEM263, DIS3, VPS4B, ERICH1, PPP1R15A, GNG2, RPF2, MRPS12, MRPL4, UBE2L3, TXNDC12, OFD1, NOC3L, MX2, GBP4, ISG15, EIF5, NELL2, HBA2, PNRC2, EML4, NUDC, GCC2, UBAC2, RPL13A, BCLAF1, RASA2, LDHA, MRPS14, GLRX, FARSA, CASP1, RBM43, ZKSCAN1, DDX60L, CD2AP, HNRNPU, PCM1, PSMA4, MRPL46, NCOA4, TIMCC, PTPN1, SLU7, S100A6, MRPL49, SMIM7, IFITM2, IRF3, ERGIC2, TMEM123, LY9, GTF3C6, IK, H1-10, ZNF24, SUZ12, IER2, OAS1, ICAM3, ZNHIT1, INO80D, RPS17, NUB1, PPP4R3A, HPGD, ACP1, PLSCR1, RPL17, SMCHD1, RHOH, NOG, LENG1, ADPRM, IER5, EIF3F, ATG101, BTF3L4, TAP2, NSUN5, NIPA2, MORC3, WDR48, RNASEH2B, HNRNPDL, SEC22B, TCERG1, CCDC43, TFG, CCDC146, MOCS2, PPDPF, KPNA6, C1D, TRIM56, CCDC25, SHISA5, MRPS18C, IMP3, SNRPD3, LYAR, RASSF5, KTI12, KIF2A, LSM2, TXNDC9, RTF2, DUSP11, MRTO4, MRPL36, MAP2K7, SPG7, JAGN1, RAB8A, LDLRAP1, SKA2, GIMAP7, MCTS1, APPBP2, ZFP36, RPL39, EPC1, MMADHC, RPL36A, ZNF195, SF3B1, AK2, TTC39C, PTPN7, RBM17, EIF2B5, CRNKL1, DCTPP1, ZRSR2, TFDP2, PPIE, ATF1, DENND2D, GPBP1, RNF166, POLR1C, TFAM, RAB11FIP1, PSMC2, PRKDC, GNL3, NUP58, HNRNPR, IDH3G, RIOK1, JUNB, LAMP3, MANF, FYB1, RILPL2, RPS5, CHMP7, ASXL1, MRPS31, OAS3, PFDN6, CCDC174, RBM6, IKZF1, EMG1, CNBP, DEF6, ZNF266, SF3B6, ZRANB2, NOB1, PMAIP1, SRSF10, HIVEP1, BST2, DOCK8, TNFSF10, PHF14, MPLKIP, SH2D3A, ARHGAP15, KAT6A, NOL7, IFIT1, TSC22D3, RNF114, DDX23, PCNP, CLEC2B, SYNE1, ABLIM1, SAT1, GZMA, SS18L2, AK6, GPR155, LUC7L, MT-CO3, PHYKPL, MRPS26, THOC2, STAT2, DICER1, MRPS22, LGALS9, OPTN, NCOA7, JPT1, CHD1, LLPH, VPS35, FAM53C, ODC1, HELZ, OSER1, ZC3H12A, SQSTM1, RPS21, TRA2B, TESPA1, MAL, H3-3B, HNRNPH1, CCDC69, TPP2, GSTK1, REV3L, HNRNPK, COA6, TMEM238, NKTR, RP9, EPSTI1, CNP, RSRC2, CYBC1, CCM2, PSIP1, ESF1, LCP2, SFT2D2, NDUFAF4, AIP, NFKB2, GIMAP4, CHMP2A, STK38, DDX17, ADD3, RPL3, ENOPH1, EXOSC5, GTPBP4, IFI6, CCZ1B, RABEP1, CACYBP, DERL1, MRPL47, SRRM2, MACO1, RBM5, MT-ND2, HERC5, DDX18, SAP18, H4C3, SPTBN1, AQP3, ADAR, RPS29, TIA1, RPL7L1, EXOSC1, USP1, RPS8, TIMM8B, CIRSR, TNFAIP8, USP18, ARHGAP30, DNMT1, SDHD, PHF3, CAMK4, NPAT, SNRPA1, NXT1, PRR7, CENPK, TSPO, PSMA3, ZCCHC2, PLIN2, IFIH1, CAPZA1, RAB14, RMP64, COMMD2, HBB, CEP350, NT5C3A, CNST, CHMP5, CIAPIN1, TRIM22, RASGRP2, UBE2D3, PAG1, HELB, ESCO1, ZFX, PSMD14, TPM3, SNRPG, OPA3, MTCH1, CFL2, PRMT2, NIPBL, CCDC85B, ITGA6, NUP62, SNU13, OXLD1, SLTM, CAPN2, SNX4, LSM6, ZNF326, NMI, VTA1, RNASEK, EEF1E1, VCPKMT, XRRA1, ADGRE5, MTDH, PIM2, TIMM9, NFKBIB, IMMT, RBX1, SLC25A45, LY6E, MRPL58, UPP1, SNX20, DOK2, TTC14, ICOS, MT-ND4L, ANXA1, AIMP1, CHORDC1, KNOP1, EEA1, RPS4X, HEXD, RGS19, CCDC28B, XBP1, GNAI3, NFKBIA, NFKBIZ, PNKD, KBTBD6, MYNN, TIMM17A, SNW1, TMC8, DHX36, ISG20, PRPF38B, PEF1, CITED4, KLF6, MRPL14, SMAP1, PTMA, NSD3, TMEM167B, INTS6, GLUL, PDIA3, SRSF11, KMT2A, USP34, BICDL1, IFITM3, CWC15, ATM, DDX24, ATF5, TWF2, TRIM33, IL4R, GPR183, XAF1, MYCBP2, TRAPPC2L, FGD3, LPIN2, CPSF6, S100A9, RPS7

Column: 41467_2023_43758_MOESM6_ESM.xlsx-CD8_T_Cell_DEGs-gene
Caption: modulated genes (sDEGs: p < 0.05, log2-fold-change > 0.25) over all CD4 SCs (Fig. **3**)  SuppDataset 3
Genes (348): EIF1, MT-CYB, DYRK2, DGKA, BIN1, CHD2, SRSF7, SNRPC, PIM2, UBXN4, DNAJA1, NFKBID, TMEM222, LGALS9, XAF1, RPS5, EEF1E1, SAMD9, NIFK, RIPOR2, LAMTOR5, ITGB2, SP100, SLFN5, RPL4, GIMAP2, BCL2, CEP78, VIM, TXNDC9, GNPDA1, IDS, NFKBIA, IER5, MT2A, DIP2A, SNRPG, GIMAP6, ERH, IER2, GTF3A, S100A6, IK, BRD2, JUN, SRSF4, CBX3, CD2, CHURC1, ICAM2, HNRNPF, MRPL16, POLR1D, GLG1, CD8A, PNP, HSP90B1, BST2, YTHDF2, PLAAT4, SRSF10, HELZ2, IL7R, RNF181, MRPL34, GGNBP2, PARP9, GIMAP1, SAMD9L, RAB8A, RTRAF, COPS5, LENG1, GZMA, PLSCR1, SF3B1, CAPN2, PSMA5, FOS, GPANK1, MAL, UBE2I, LTB, ZNF292, EIF3L, HBA2, ILF2, RPS14, EPSTI1, CCL5, SP110, HCLS1, CST7, RPS10, C15orf61, TMEM126B, CCND3, TOMM7, TRIM14, RSAD2, DENND2D, ZRANB2, SRSF11, DYNLRB1, DTX3L, RHOH, RPS27A, MX2, MX1, MRPL32, SNRNP40, ISG15, DDX60L, NOC3L, GIMAP7, AIP, TNFSF10, RPL15, PSMA3, ORMDL3, CD52, IFI6, RSRC2, PNPT1, ATF4, TIMM9, MT-CO2, PPDPF, PSIP1, AASDHPPT, POLR1F, PSMB1, CD53, MRPS21, TPT1, CHMP5, COA6, MT-ND4, HNRNPDL, TRIM22, HMGN2, MT-CO1, KLRB1, TAF10, GIMAP4, NSD3, SRSF3, NDUFAF4, USP18, HBB, IFI35, EPC1, MYC, TAF1D, SMCHD1, C6orf62, U2SURP, CDKN2D, MT1F, ADAMTS6, AIMP1, CAMK4, ERICH1, S100A4, IFITM1, IL23R, PSMC6, LIMD2, WASHC3, HERC6, MTRFR, BDH2, UTRN, MT-ATP6, MT-CO3, GZMH, OAS1, NDUFB9, TMEM204, DUSP1, KGD4, TXNIP, GUK1, IFITM2, NT5C3A, CPNE2, KDM5A, OAS2, PSMB8, FBL, CDC25B, GZMK, CCNDBP1, IFI44L, ADAR, LEF1, EIF5, RNF213, RSRP1, TRA2A, MRPS18B, PIM3, PLAC8, MRPL14, RPS3A, RAN, MAPKAPK3, CD3G, STK38, EXOSC5, UBALD2, HNRNPA3, SHISA5, ZFP36, PFDN2, MYSM1, CEBPD, WHAMM, LRRN3, MRPS18C, PDCD7, SERPINB1, ADD3, SAMD3, FYB1, ANXA1, GADD45B, STAT1, FRG1, SH2D3A, ARHGAP15, RIGI, TESPA1, CD247, CLEC2D, PIM1, RBCK1, RNF7, IRF9, EIF2AK2, MT-ND3, SUSD3, PHF11, RHOG, LUC7L3, ZBTB16, EIF5A, SPOP, CYLD, MT-ND2, CD2BP2, H1-3, RSBN1L, DEF6, HSH2D, CD8B, CD69, CCDC85B, TAOK3, NDUFA6, DRAP1, IRF7, H4C3, PDCD5, C1orf174, THUMPD3, CDK6, BDP1, DDX60, LCOR, SCAND1, UPP1, MRPL18, SRSF5, GSTK1, SHFL, SF3B6, HLA-DPB1, SRP19, EEF1B2, NOL7, RPS8, NOSIP, RBX1, CNBP, DDX21, IFITM3, GPBP1, SNRPD1, HLA-DRB1, NKG7, NUDC, DPP4, ISG20, EIF4A2, PDCD10, IFI44, ANXA5, RASGRP1, NOP10, ZEB2, ARGLU1, PARP14, EMP3, H1-10, MYL12A, PARP10, VPS29, TCF25, RPS3, ZNF207, TYROBP, PTPRC, ERGIC2, TRAF3IP3, SELL, HLA-DPA1, TRA2B, MT1X, ABLIM1, MT-ND1, UPF2, HNRNPD, PSMB9, EEF1A1, LY6E, B2M, RPS4X, TNFAIP8, TAP2, ZAP70, RPL3, NCOR2, SNRPB2, IFI16, CHD1, PNRC2, CEBPZ, KMT2E, SUB1, CNP, RDH14, STAT2, NDUFA12, NMI, TRAT1, CNN2, THRAP3

Column: 41467_2023_43758_MOESM6_ESM.xlsx-Monocyte_DEGs-gene
Caption: modulated genes (sDEGs: p < 0.05, log2-fold-change > 0.25) over all CD4 SCs (Fig. **3**)  SuppDataset 3
Genes (374): HES4, RPL7A, OAS3, HSPA8, MID1IP1, RPL6, IFIT1, ROMO1, MSL3, DDB1, NCOA4, EIF3F, KLF10, GIMAP7, CHCHD2, RPS7, FPR1, GSTP1, THAP2, SAMD9L, MT-ND3, OLR1, CD300E, NFKBIZ, CHD1, HLA-F, IFITM1, ADPGK, HLA-DQA1, UBAC2, EIF3E, EEF2, EIF3K, SERINC1, ZMYND8, NAPA, OAS1, STAT2, NAMPT, CCL4L2, RPS8, CYSLTR1, TXNIP, BUD31, RPL10A, TNNT1, DUS2, CLEC4E, KLF6, APRT, MS4A6A, COX5A, KLHDC7B, HIVEP1, LYZ, CX3CR1, JAML, RPL18, RPL28, TNF, RPL27, EVI2A, ICAM3, TPT1, TRIM22, BCL6, PARP9, CCL3, TNFSF10, GHITM, IL1RN, RPSA, PIM3, RPS27A, RHOC, CWC25, CMPK2, HLA-DPA1, NT5C3A, NLRP3, ALDH1A1, HLA-DMA, COMMD6, CD53, NFKBIA, ETS2, CCL4, TNFAIP6, SIRAL2, CEACAM3, RPS10, HLA-DPB1, EPSTI1, VAMP5, MIDN, FOSB, RACK1, GLRX, TMEM176B, GRN, PSMB1, RASSF5, MARCKS, USP18, BTF3, LDLR, CD55, IFIH1, SLC43A2, EVI2B, RPS15A, PPP1R15B, LY6E, LGALS9, SRSF3, MX1, GNG5, RAC1, ATF3, EFHD2, OAS2, CNBP, RPS3A, IFITM2, HLA-DRB1, RPS4X, MT-ND5, RPS24, FFAR2, RPL13, RPS18, AQP9, HNRNPL, IFI6, RPL3, SLC11A1, ZFP36L1, CPVL, NR4A1, RPS2, VCAN, ZFP36L2, TIMP2, ARPC3, RPL26, DHRS9, EIF1, CYB5D1, MT-CO2, IRF2BP2, ZBP1, EEF1B2, WASF2, TRAPPC1, CLEC4A, IL10RA, RPLP0, CCL3L1, RPL13A, RPL10, RRP12, ZFP36, ACP5, IRF7, CSF3R, RPL4, GNAS, RUNX3, EIF4E, CIRSR, NABP1, PPDPF, DUSP6, NR4A2, RNF19B, HERC5, HLA-DRB5, RPL8, CMIP, ACTG1, MYNN, NACA, NPC2, WARS1, SERPING1, CDKN1A, CEBPB, PLAUR, RPL7, MT-CO3, CCR1, TUBA1B, IER3, IFI27, LIMS1, IL1A, EIF3L, IER2, PPIF, RPL12, NMI, BBC3, S100A10, SORL1, LPAR6, RSAD2, RPS16, MT-ATP6, LGALS3BP, VEGFA, MXD1, RPL23A, CXCL2, TLR4, SP100, PGK1, RAP1B, AMPD2, MAP3K8, FGR, TMEM123, KLF2, AFTPH, CD36, SIGLEC1, G0S2, CANX, JUNB, EMILIN2, SLC25A5, SAT1, TRIM38, EREG, STK32C, CXCL8, MARCO, MEFV, LTA4H, WIPF1, MAFB, RPL21, APOBEC3A, RABGAP1L, MYL6, YWHAZ, MT-CO1, S100A11, HLA-DQA2, DUSP1, CTSD, ADAM8, SP110, KRT10, NFE2, RGS2, PLAC8, PLAAT4, GBP5, LITAF, HLA-C, TOMM7, DDIT3, MNDA, PDIA3, CD14, RPS5, GBP2, TREM1, CYP1B1, IL1B, LILRA1, ISG15, DTX3L, CTSC, ITGB2, S100A8, EIF3H, IER5, BCL2A1, HSPA1A, BHLHE40, TMEM154, WSB1, CFD, RPS23, XAF1, SMAP2, MX2, HLA-DRA, JUP, H3-3A, SELL, BIRC3, VSTM1, EIF4B, TNFSF13B, SEC11A, RPL9, HLA-DQB1, MT-CYB, EMP3, IFI44L, NDUFC2, DAZAP2, PLCG2, OASL, NSMF, IFI16, RPS14, RPS6, CCNL1, GIMAP4, MS4A4A, RPS3, RPS27L, RPL5, HBA2, TIMP1, OTOF, EIF2AK2, RPS13, PEDS1, PRMT2IP, ATP5F1A, CELF2, SLC25A3, FGD4, CDKN1B, PNRC1, SNX17, PPP1R15A, HBB, IFI44, CSTA, YBX1, EEF1A1, HES1, CXCL10, PSMA5, IFITM3, GAPT, LPCAT1, FOS, MT-ND4, SAMD9, IFIT3, PLSCR1, HSH2D, RPLP2, PTGS2, CGAS, SRGN, PLEK, RPLP1, SOCS3, SLC25A6, PECAM1, MAP3K1, RPL23, BRD2, TMEM176A, LILRB2, TNFAIP3, STXBP2, JUN, ECE1, ISG20, RPL15, RGS18, EZR, ITM2B, RPL19, MRPS18C, NCF1

Column: 41467_2023_43758_MOESM6_ESM.xlsx-Natural_Killer_Cell_DEGs-gene
Caption: modulated genes (sDEGs: p < 0.05, log2-fold-change > 0.25) over all CD4 SCs (Fig. **3**)  SuppDataset 3
Genes (329): COX14, RPL18, ATP5MK, RPS16, NPIPB5, IL32, RPS21, SERF2, SSR4, S100A4, ZFC3H1, CCL4, COPS9, ANAPC16, RPL10A, RPL27A, ANKRD36C, HERC6, MT-CO1, CDC42, SYNE2, VPS13C, BTF3, LDHA, RPS15A, MYCBP2, ITGB2, SAMD9, UBE2D2, COX8A, TPT1, EIF3F, SRP14, NCR3, NDUFA1, RPL35A, SSR2, TUBA1B, NFKBIA, SEC61B, TRIM22, RPL12, MATK, HSH2D, RPS13, CD52, MT-ATP6, PRELID1, BRK1, ARHGDIB, DUSP1, MT-CO3, USP18, SYNE1, PARP9, NDUFA12, HBA1, USP15, RPS27A, COX4I1, KLRB1, RPL4, RPSA, EIF3K, GAPDH, RPL21, RNF213, CD99, RPS6, ISG15, RHOC, NACA, ATP5MG, RPL7A, IFI44, RPL22, SRRM2, EEF1A1, TSPO, DBI, HOPX, PGGHG, MYADM, TRMT112, SRGN, UTRN, RPS10, JUNB, TLE1, IFI27L2, CXCR4, RPS7, IFI6, YPEL5, RPS12, IFIT3, EEF1B2, CYBA, DDX60L, GYPC, LY6E, MYO1F, IER5, P4HB, RPL41, GPSM3, FGFBP2, GCHFR, PRP4K, RPL27, EIF2AK2, SBDS, SP100, CELF2, TMSB4X, RPL9, ATRX, ATP5MC2, PPP1R18, RPLP2, SLFN5, ARHGEF3, PLSCR1, TMSB10, OGA, VPS13B, NDUFAF3, TMA7, RACK1, MAF1, TRIM56, SH3BGRL, CCL5, PAXBP1, ID2, GZMB, CTSW, AGTRAP, NDUFA3, DYNLL1, UBC, COX5A, RPS3A, RPL6, KMT2C, CD7, PTGDR, COX7A2, SFI1, ARHGAP9, DDX17, TMEM59, UBB, GOLGA8B, ACTG1, MAZ, ORAI1, POLR2L, NFAT5, SLC25A3, COXFA4, RPL37, LAIR2, OAZ1, MX2, TOMM7, COX7C, ATP5PF, HLA-DPB1, OAS2, ABRACL, FOS, CUTA, FAM89B, BLTP1, COMMD6, SMG1, MAP2K2, GSTP1, RPL30, RPS2, CALM1, NFATC2IP, CYCS, RPL11, MT-CO2, HBB, ATP6V0E1, CCL3, CD37, RPS28, MACF1, CD160, UQCR11, CSTB, EIF3I, NAA10, RPL39, APMAP, ARPC3, RPS9, SP110, GZMA, USP34, NDUFB8, KMT2A, MT-CYB, OASL, IFI44L, DIP2A, HIGD2A, TYMP, CHST2, TAF1D, FTL, BTG2, ITM2B, PARK7, RPS18, NAA38, RAC2, ENO1, SUMO1, MAFF, MT-ND3, RPL29, VAMP5, CD63, SLC25A5, RPS3, OST4, CST7, CLIC3, TYROBP, MYL6, RPL23A, TGFB1, RPL26, GZMH, RPL15, HLA-DPA1, PGK1, JUND, JTB, ATM, FCER1G, HCST, DAD1, PDIA3, IFI16, PTPRC, MZT2B, COPE, TSC22D3, RPL13, DUSP2, MYL12B, CHCHD2, RPS27, CLIC1, TPI1, ADAR, CCNI, PFN1, NKTR, SMCHD1, FAU, MT-ND1, OSTF1, SLC25A6, NR4A2, MT-ND4, ARPC5, RPL8, PLAAT3, ACTB, CFL1, RPL19, COX6C, SAMD9L, GMFG, RORA, MBNL1, FOSB, MX1, IRF7, SETD2, IGFBP7, ZFP36, UBL5, RPS23, H3-3A, RPLP1, RPL10, PRRC2C, ATP5F1E, B2M, CAPZB, UBA52, ARAP2, RPS14, BPTF, RPL34, FCGR3A, RPS5, PLAAT4, RPL24, CMC1, TCF25, RPL3, XAF1, APRT, RPL7, RPS4X, ARPC1B, TUT4, RPL5, BBLN, RPS19BP1, ACIN1, ISG20, PRDX5, OAS1, FTH1, PARP14, EIF1, ITGAL, EPSTI1, NKG7

Column: 41467_2023_43758_MOESM5_ESM.xlsx-DEGs-Unnamed_1
Caption: We analyzed whole blood gene expression profiles in the initial **2**  SuppDataset 2
Genes (327): TYMS, LACTB2, RANBP10, CDKN3, GPN2, H2AC21, CHMP4A, SMCO4, HES4, PARP9, FBXO6, TMX2, LY6E, SPATS2L, PSME3IP1, DHX58, CD163, MYD88, NOP10, MTHFD2, RAB5B, IFIT2, IFITM3, EIF3L, KCNMB1, TRIP13, IFIT5, EXOSC1, BBIP1, GLS, TBC1D19, TNFRSF1B, IL1RN, OIP5, TIMM10, CAPN2, LPAR6, RIPK3, DTX3L, CENPN, DDX60L, SEC24A, SH3GLB2, SP110, C1orf54, FBXO7, SCARB2, MT1F, RNF146, PDHA1, ZMYND15, HMOX1, EIF3D, FCGBP, DNM2, CTLA4, AUTS2, ATP1B3, CRKL, SHISA5, IFI44L, RNF213, CCNA2, CASP1, PEDS1-UBE2V1, CST3, GBP1, CDC45, WASF2, RBM38, NINJ2, OASL, ASPM, EIF2AK2, DNASE1L1, OAS3, HERC6, ZRANB1, NUSAP1, SCO2, FBXO9, KIF14, FOXO3, MR1, LY96, APOBEC3A, PRDX4, BST2, BLVRA, MT1E, IFI35, GMFG, SLIRP, IRF9, GUCD1, HMGN2, AURKB, MCM4, ZNF763, MELK, REC8, CLEC7A, MARCHF8, CHD8, PARP14, SHFL, LAMP3, ELOF1, HAGH, MX2, GRN, RAB8A, TBL1X, DBI, TENT5A, PCLAF, ACO1, CDT1, PARP12, KLHL24, MX1, RTCA, LGALS9, PRR5, PLSCR1, IFIH1, TNIP1, TCAIM, IFIT3, TNFSF13B, OAS1, ST3GAL5, HNRNPA1, CPT2, HEATR5B, MGAT2, UBE2L6, AP2A1, EPB42, CCR1, SMG5, LAP3, RGL1, VRK2, EPB41, LTBR, PSMC2, TICAM2, PAQR8, HMMR, SYNE2, IFITM1, HSH2D, MARCHF1, MRPS18C, UHRF1, LAG3, ERGIC3, CHMP5, MED25, LILRB4, TCP11L2, BCL2L13, REXO1, MT1G, PSMB8, CARD16, GINS2, SAMD9L, IFI6, SERPING1, UBTD2, CYSLTR1, SIAH1, TNS1, SRRD, BRI3BP, BAG6, OTOF, RAB2B, TMEM140, C3AR1, DPM2, LYAR, EEF1A1, ERH, ZBP1, CDC50A, CEP55, PHF19, UNC93B1, TNFSF10, UQCRB, LEMD3, PSG3, ANXA2, MT2A, CIMAP1B, LSM3, TRIM22, MAGOH, TYMP, IFITM2, LGALS8, STAT1, IFT52, TPD52, GLMP, APLP2, RIGI, TMEM51, MT1A, DHRS9, MAZ, IRF7, IDO1, CHMP7, PRR13, CERK, RTP4, CDC20, STAT2, CMPK2, PCK2, PFN1, CARNS1, PCMTD1, HOOK3, ALYREF, PSMF1, PCNA, PHF11, PEA15, UBE2H, PPP2R5B, ADAR, XAF1, TAP1, SPATC1L, CLDND1, GTF2H4, DLGAP5, TRIM5, USP18, CENPW, CD38, CENPM, PSMA6, COA3, SEC22C, IFIT1, RANBP1, TOP2A, ISG15, C11orf68, PCBP2, IFI27, GCNT2, TCP1, MIMS2, CDCA5, POC1A, TIMM23B, RRAS, RNFT1, FCN1, SMAD7, ALKBH1, AURKA, MACROH2A1, BICRAL, PSME1, STRADB, MRPL42, C3orf38, TMEM167A, HELZ2, EPSTI1, RIOK3, DDX60, RFLNB, GMNN, HBE1, RUBCNL, TDRD7, TSPAN5, AIM2, UBE2C, PIP4K2A, SMS, FEN1, MAP3K3, BOLA2, RSAD2, NHLRC2, CCL2, RPIA, RPL34, FABP5, RFC3, PSAP, RRP36, TMEM126B, CALML4, TNFAIP6, PSME2, ISG20, SLC25A38, ST3GAL1, PRIM2, SAMD9, S1PR3, ST13, MAP4K2, LGTN, CCNB2, NCAPG, DYNLT1, HERC5, IFI44, DPCD, PARP10, BSG, ZWINT, DEK, OAS2, LRPPRC

Column: 41467_2023_43758_MOESM8_ESM.xlsx-Fig_3-Unnamed_1
Caption: Source data
Genes (37): IFI44, ZBTB16, GZMH, TCF7, ISG15, TIGIT, IKZF2, HLA-A, CD27, RUNX3, HLA-B, FOS, KLRB1, CCR7, IL2RA, CXCR5, LEF1, HLA-C, FOXP3, CCR6, GZMB, IFI6, GATA3, IFI44L, KLRG1, GZMM, TBX21, SELL, S100A4, STAT3, GZMK, PECAM1, IL7R, GZMA, RORC, STAT6, CR2

Column: 41467_2023_43758_MOESM8_ESM.xlsx-Fig_4-Unnamed_1
Caption: Source data
Genes (22): SELL, CCR7, KLRG1, CD27, STAT1, ISG15, GZMB, XAF1, HLA-B, CD69, GZMA, PRF1, TCF7, IL7R, CX3CR1, HLA-C, S100A4, GZMH, LEF1, FGFBP2, HLA-A, FCGR3A

Column: 41467_2023_43758_MOESM8_ESM.xlsx-Fig_5-Unnamed_1
Caption: Source data
Genes (22): CXCR4, CD9, CD24, HLA-B, CCR7, IFI44L, ISG15, CXCR5, TCF4, MX1, CD38, CD69, CCR9, TMSB10, CD27, FCRL5, IL10RA, CD19, HLA-A, FCRL2, TCL1A, HLA-C

Column: 41467_2023_43758_MOESM8_ESM.xlsx-Fig_6-Unnamed_2
Caption: Source data
Genes (28): S100A9, CST3, HLA-B, CLEC7A, LYZ, CTSD, CXCL8, FCN1, LST1, CD14, BST1, FCER1G, TLR2, HLA-C, ITGB2, FCGR3A, NLRP3, IFITM2, ITGAM, MS4A7, ITGAX, FTL, VCAN, ANXA1, IL1B, HLA-A, S100A8, AIF1

Column: 41467_2023_43758_MOESM8_ESM.xlsx-Fig_7-Unnamed_2
Caption: Source data
Genes (23): HLA-A, ISG20, NCAM1, KLRF1, IRF7, GZMA, NCR1, NKG7, STAT1, ISG15, PRF1, GZMB, KLRD1, KLRB1, XAF1, GZMH, S100A4, XCL2, XCL1, FCGR3A, HLA-B, HLA-C, GNLY
